Gene lists read by software from the paper's tables and supplementary files (Rummagene). Names were converted to human gene symbols, whatever the organism studied; row order is not kept.

Genes (115): NRSN2, DACH1, LOX, TSC2, SFRP1, PIWIL2, DDX3X, CASP2, PDGFRL, PLCE1, CLU, FOXD3, LIN9, TET2, DIDO1, EXT2, CST6, IRF4, ETV6, XRCC5, AKAP12, PAX5, SPTBN1, RNF144A, FAT1, ITGB1, NOTCH1, LRIG3, WT1, IL17RD, PPM1L, PTPRC, GATA5, IKZF1, EPHB4, RPRM, CHD5, FLNA, COP1, ASS1, PDSS2, ANP32A, AHCYL1, PRDM5, ATM, EEF1A1, ARHGAP29, GREM1, TFAP2A, MAP3K8, RUNX3, WNK2, HIVEP3, PTPN23, HACE1, NAPEPLD, ECRG4, PDX1, DUSP1, CABLES1, BCR, MCC, PHC3, NFATC2, KL, SSBP2, ID4, SCUBE2, PRDM2, VDR, CCAR1, FOXO3, DLEC1, CAMK2N1, DENND2B, PPARA, PLCD1, ITGB3, PRDM11, SRGAP3, CMTM3, KIF7, TSC22D1, PRICKLE1, IRX1, PTPRJ, FOXO1, FLT3, HOMER2, IKZF2, HTRA1, PTPRK, GJB2, RASSF10, TNFAIP3, EPHB6, ABI2, OPCML, NDRG1, MARVELD1, THSD1, INTS6, TRIT1, BHLHE41, SHISA3, TGFBR3, WFDC1, KDM6A, EFNA5, RASSF2, SIAH1, FOXP1, PTCH1, FRK, SALL4
Column: 41467_2021_25951_MOESM11_ESM.xlsx-Sheet1-Supplementary_Data_9_Hypermethylated_and_downregulated_TSGs_in_SPOP_MUT_22Rv1_cells_and_TCGA_PCa_patient_samples
Caption: SPOP-mutant samples compared to SPOP WT counterparts (Fig. 5b, Supplementary Data 6), we identified 18,**9**  Dataset 9

Genes (16): NDRG1, KDM6A, FLT3, KL, IRF4, GAPDH, SCUBE2, HTRA1, IL17RD, LATS2, EHMT2, EHMT1, PLCE1, SPOP, FOXO3, GATA5
Column: 41467_2021_25951_MOESM13_ESM.xlsx-Sheet1-Supplementary_Data_11_Information_of_primer_sequences
Caption: the manufacturer’s instructions. Primers used to generate GLP mutants are listed in Supplementary Data **11**  Dataset 11

Paper: PMC8481544
